Paper: PMC6874154
Source: Rummagene, which extracts columns of genes from supplementary tables. Genes are given as human symbols even where the study used another organism, and not in the table's order.

Column: ott-12-9899.nxml--Gene_Name
Caption: cDNA Synthesis Kit (K1622, Thermo Scientific, USA) was used to synthesize the cDNA (see **Table 2**)  Primers Of RT-qPCRIL32IL1AIL1RL1CCL20GPR31INHBABDKRB2ANXA10IL24CSF2
Genes (10): ANXA10 BDKRB2 CCL20 CSF2 GPR31 IL1A IL24 IL32 IL33R INHBA
